Gene lists read by software from the paper's tables and supplementary files (Rummagene). Names were converted to human gene symbols, whatever the organism studied; row order is not kept.

Genes (176): AADAC ABCA10 ABCA8 ACADL ACOXL ADAMTS8 ADGB ADH1A ADH1B ADRA1A AFF3 AGBL1 AGR3 AGTR2 ALKAL2 ANKFN1 AQP4 AQP5 AQP7 ART4 ATP13A4 ATP1A2 B3GALT2 BTNL9 C16orf89 C18orf63 C1QTNF7 C4BPA C6 C7 C8orf34 CACNA2D2 CAV3 CD1E CD207 CD300LG CDHR3 CEACAM8 CFAP221 CFTR CHIA CHRDL1 CLDN18 CLEC4F CNTN6 COL6A6 CPB2 CRYM CTSE CTXND1 CYP2A6 CYP2B6 CYP4A11 CYP4A22 CYP4B1 CYP4Z1 DNAH9 DUOX1 DUOXA1 ECRG4 EDA2R EDN3 ERBB4 ERN2 ERVFRD-1 F11 FAM216B FCER1A FGF10 FOLR1 FPGT-TNNI3K GDF10 GFRA1 GGT6 GGTLC1 GKN2 GLB1L3 GRIA1 HHIP HLF HMGCS2 HOPX HPSE2 HSD17B6 IGSF9B INMT IRX1 IRX2 KCNA4 KIAA0408 LEFTY2 LGI3 LHFPL3 LRRC31 LRRK2 LRRN3 LUZP2 MACROD2 MAMDC2 MEGF11 MSLN MUSK MYOC MYOCD NAPSA NELL1 NEXMIF NTNG1 OCA2 OGN OMG OTC PAX7 PCARE PCDH15 PCSK2 PEBP4 PENK PGC PIGR PLA2G10 PLA2G12B PLA2G1B PLA2G4F PLCXD3 PLP1 PRDM16 PRG4 PRMT8 PRSS12 PTCHD4 PTPRT RIC3 ROBO2 ROS1 RS1 RSPO2 SCARA5 SCGB1A1 SCGB2A1 SCGB3A1 SCGB3A2 SCN7A SCTR SEC14L3 SERPIND1 SFTPA1 SFTPA2 SFTPB SFTPC SFTPD SHH SLC14A2 SLC22A3 SLC26A9 SLC46A2 SLC5A9 SLC6A4 SLC9C2 SLPI SNTN SOSTDC1 SPATA18 SPINK5 SUSD2 TMEM132C TMEM132D TRIM71 TYRP1 VEGFD VSIG2 VWA3A WIF1 ZBTB16 ZDHHC11B ZNF385B
Column: peerj-11-16166-s003.xlsx-Sheet1-gene_symbol
Caption: Down-genes: GO and KEGG  Click here for additional data file

Genes (1583): A4GALT ABCA12 ABCC2 ABCD1 ABHD8 ACAN ACD ACOT7 ACP7 ACRV1 ACTL8 ACTN1 ACY3 ADA ADAM12 ADAMDEC1 ADAMTS12 ADAMTS14 ADAMTS2 ADAMTS20 ADAMTS4 ADAMTS7 ADAP1 ADAT3 ADGRB2 ADGRF4 ADGRG3 ADISSP ADM ADM2 ADORA1 ADRM1 AGMAT AGRN AGT AHRR AIM2 AIMP2 AK4 AKR1B10 AKR1B15 ALDH1B1 ALDH3B2 ALDOA ALG3 ALPK2 ALYREF AMH ANAPC11 ANGPTL4 ANKLE1 ANKRD13B ANKRD18B ANKRD34B ANLN ANXA13 AP2S1 AP5Z1 APBA2 APCDD1L APEX2 APLP1 APOBEC1 APOBEC3B APOE APOL1 APRT ARF5 ARHGAP11A ARHGAP11B ARHGDIA ARHGEF39 ARHGEF4 ARL14 ARL2 ARL9 ARTN ASCL2 ASF1B ASNS ASPHD1 ASPM ASPNAT ATAD2 ATAD3A ATF5 ATG101 ATP1A3 ATP5F1D ATP6V0C ATP6V1F ATP8B3 AUNIP AURKA AURKAIP1 AURKB AVPR1A B3GAT3 B3GNT3 B3GNT4 B4GALNT1 B4GALNT4 B4GALT2 BAIAP2L2 BANF1 BATF BATF2 BBLN BCAR1 BCL2L10 BCL2L12 BCL3 BDKRB1 BEND6 BHLHA15 BIK BIRC5 BLM BMAL2 BMP8A BOLA2B BOP1 BPIFA1 BRAT1 BRCA1 BRI3BP BRIP1 BRME1 BRMS1 BRSK1 BSG BUB1 BUB1B BYSL C11orf24 C11orf86 C11orf98 C12orf56 C19orf47 C1QA C1QC C1QL1 C1QL4 C1QTNF12 C1QTNF6 C2CD4A C2CD4C C2orf72 C5orf34 C9orf40 CA9 CABYR CAD CALB2 CALHM6 CALML3 CALY CAMK2B CAMK2N2 CARD14 CARM1 CARMIL2 CASKIN1 CATSPER1 CBARP CBLC CBS CBX2 CCDC124 CCDC137 CCDC150 CCDC167 CCDC34 CCDC85B CCDC86 CCL11 CCL20 CCL26 CCL3 CCL4L1 CCL7 CCL8 CCM2 CCN4 CCNA2 CCNB1 CCNB2 CCNE1 CCNE2 CCNF CCNO CCNP CCT3 CCT5 CCT6A CD109 CD14 CD248 CD276 CD320 CD7 CD70 CDA CDC20 CDC25A CDC25C CDC34 CDC42EP2 CDC42EP5 CDC45 CDC6 CDC7 CDCA2 CDCA3 CDCA4 CDCA5 CDCA7 CDCA8 CDH18 CDH2 CDH24 CDH3 CDK1 CDK16 CDK2 CDK4 CDK5R1 CDK5R2 CDKN2A CDKN2C CDKN2D CDKN3 CDR2L CDT1 CELSR3 CEMIP CENPA CENPE CENPF CENPH CENPI CENPK CENPL CENPM CENPN CENPO CENPU CENPW CEP131 CEP55 CERCAM CERS1 CFL1 CGAS CGREF1 CHAC1 CHAF1A CHAF1B CHCHD2 CHEK1 CHEK2 CHGB CHLSN CHMP1A CHPF CHRM4 CHRNA5 CHRNA9 CHST1 CHTF18 CIB2 CILP CILP2 CIP2A CKAP2 CKAP2L CKAP4 CKM CKS1B CKS2 CLCN2 CLDN14 CLDN3 CLDN6 CLEC11A CLGN CLPP CLPSL1 CLPSL2 CLSPN CMKLR2 CMTM3 CNFN CNIH2 CNP CNTNAP2 COCH COL11A1 COL12A1 COL18A1 COL1A1 COL1A2 COL22A1 COL3A1 COL5A1 COL5A2 COL5A3 COL6A1 COL6A2 COL7A1 COLGALT1 COMP COMTD1 COPE CORO1B COX7B2 COXFA4L2 COXFA4L3 CPA4 CPD CPLX1 CPS1 CPT1C CPTP CPXM1 CRABP1 CRABP2 CREG2 CRYBA2 CRYBG2 CSAG1 CSAG2 CSAG3 CSNK1G2 CSNK2B CST1 CST4 CST6 CT83 CTAG2 CTHRC1 CTSV CTU2 CTXN1 CXCL10 CXCL11 CXCL8 CXCL9 CXCR3 CYC1 DAGLA DAPK3 DBF4 DBF4B DBN1 DBNDD1 DDAH2 DDIAS DDIT3 DDN DDX11 DDX39A DDX49 DDX54 DEFB1 DEPDC1 DEPDC1B DHCR7 DHFR DHX37 DIAPH3 DIO2 DKC1 DKK1 DLGAP3 DLGAP5 DLL3 DLX5 DLX6 DMBX1 DMC1 DNAJC12 DNAJC22 DNM1 DNMT1 DNMT3B DNTTIP1 DOHH DPF1 DPP3 DRAP1 DRAXIN DRP2 DSCC1 DSN1 DSP DTL DTYMK DUS1L DUS3L DUSP14 DUSP9 DYNC2I2 E2F1 E2F2 E2F7 E2F8 EBP ECE2 ECEL1 ECT2 EDN2 EEF1A2 EFHD2 EFNA2 EFNA3 EGLN3 EGR4 EIF3B EIF4A3 EIF4EBP1 EIF5A EIF6 ELFN1 ELOVL4 ELOVL6 ELOVL7 EMC6 EMC9 EME1 EMILIN1 ENO1 ENPP1 ENTPD2 ENTREP3 EPHB2 EPN3 EPOP EPS8L3 EPYC ERCC6L EREG ERFE ERO1A ERVMER34-1 ERVV-2 ESCO2 ESM1 ESPL1 ESPN EVA1B EVX1 EXO1 EXOSC4 EXOSC5 EZH2 F12 F2 F5 F7 F8A1 FA2H FAAP100 FAAP24 FADD FADS1 FADS2 FAM111B FAM131C FAM133A FAM171A2 FAM174C FAM222A FAM50A FAM89B FANCA FANCB FANCD2 FANCG FANCI FARSA FASTKD4 FATE1 FBL FBLN7 FBXL19 FBXL6 FBXO41 FBXO43 FBXO5 FCHO1 FEN1 FFAR2 FGA FGB FGF11 FGF5 FGFBP1 FHL2 FHOD3 FIBCD1 FIGNL1 FJX1 FKBP10 FKBP4 FLNC FNDC4 FOSL1 FOXB1 FOXD1 FOXD3 FOXI3 FOXM1 FOXO6 FRMD5 FSCN1 FSD1 FTCD FUT6 FZD2 G0S2 G6PD GAA GABRA3 GABRD GAD1 GADD45GIP1 GAL GAL3ST2 GALK1 GALNT14 GALNT6 GALR2 GAP43 GAPDH GAREM2 GAS2L1 GAS2L3 GBP1 GBX2 GFAP GFY GGH GINS1 GINS2 GINS3 GINS4 GIT1 GJB2 GJB3 GJB5 GJB6 GLDC GMNN GNB1L GNB2 GNG4 GNPNAT1 GPAA1 GPAT2 GPC1 GPC2 GPC6 GPI GPR158 GPR19 GPR35 GPR37 GPR37L1 GPR84 GPR87 GPRIN1 GPS1 GPT2 GPX8 GREB1L GREM1 GRIK5 GRIN1 GRIN2D GRK2 GRM4 GSDMC GTSE1 GUCA1A GZMB GZMM H1-10 H2AC11 H2AC13 H2AC17 H2AC7 H2AC8 H2AJ H2AX H2AZ1 H2BC11 H2BC17 H2BC9 H3C10 H3C2 HAMP HAPLN3 HASPIN HCN2 HDGFL2 HELLS HELZ2 HES4 HES6 HGFAC HGH1 HGS HHIPL1 HHIPL2 HILPDA HJURP HK2 HMGA1 HMGA2 HMGB2 HMMR HNF1A HOMER3 HOXA1 HOXA10 HOXA11 HOXA13 HOXB13 HOXB6 HOXB7 HOXB8 HOXB9 HOXC12 HOXC4 HOXC6 HOXC8 HOXC9 HOXD10 HOXD11 HOXD13 HPDL HPRT1 HROB HSD17B10 HSD17B14 HSD3B7 HSF1 HSPA6 HSPB1 HSPBP1 HSPD1 HTR1D HTR3A HTRA3 IBSP IDH2 IDO1 IER5L IFI27 IFI35 IGF2BP1 IGF2BP2 IGF2BP3 IGFBP1 IGFBP3 IGFL2 IGLON5 IGSF9 IL11 IL17C IL1R2 IL1RAPL2 IL20RB IL22RA1 IL23A IL27 IL32 IL36RN IL4I1 IMPDH1 INA INCENP INHBE INTS1 IQGAP3 IRAK1 IRF7 IRS1 ISG15 ISL2 ISLR ISM2 ISOC2 ITGA11 ITGA2B ITGA5 ITPKA JAG2 JOSD2 JPH3 JPT1 JSRP1 JUP KCND2 KCNF1 KCNG1 KCNK12 KCNK9 KCNMB4 KCNN4 KCP KCTD17 KCTD5 KHDC1L KHSRP KIF11 KIF14 KIF15 KIF18A KIF18B KIF1A KIF20A KIF20B KIF22 KIF23 KIF24 KIF2C KIF3C KIF4A KIF7 KIFC1 KIFC2 KIR2DL4 KIRREL2 KISS1R KLC2 KLC3 KLF16 KLHDC7B KLK1 KLK2 KLK4 KLK6 KLK8 KNL1 KNSTRN KNTC1 KPNA2 KREMEN2 KRT16 KRT17 KRT18 KRT19 KRT6A KRT6B KRT78 KRT8 KRT80 KRT81 KRT83 KRTAP3-1 L1CAM LAG3 LAGE3 LAMB3 LAMC2 LDHA LDHC LGALS1 LHFPL5 LHX1 LHX2 LHX5 LIG1 LILRB4 LIMD2 LIMK1 LIN28B LINGO1 LIPK LMNB1 LMNB2 LONP1 LOXL2 LRFN4 LRR1 LRRC15 LRRC45 LRRC59 LRRC61 LRWD1 LSR LY6D LY6K LYPD1 LYPD3 LYPD5 LYPD6 LYPD8 MAD2L1 MAD2L2 MAGEA1 MAGEA10 MAGEA12 MAGEA3 MAGEA4 MAGEA6 MAGEB2 MAGEC1 MAGEC2 MAMSTR MAP1S MAP2K2 MAP3K10 MAP6D1 MAPK8IP2 MARCKSL1 MAST1 MASTL MAZ MB MBD3 MCHR1 MCIDAS MCM10 MCM2 MCM3 MCM4 MCM5 MCM6 MCM7 MCM8 MCRIP1 MDFI MDK MELK MELTF MEST METTL1 MEX3A MEX3D MFAP2 MFAP5 MFSD12 MFSD2B MGAT2 MGAT5B MICB MIF MIOX MIS18A MKI67 MKRN3 MMD MMP1 MMP10 MMP11 MMP12 MMP14 MMP17 MMP9 MND1 MOCOS MPP2 MRGBP MRPL11 MRPL12 MRPL15 MRPL28 MRPL36 MRPL4 MRPL41 MRPS12 MRPS24 MSC MSI1 MT1G MT1H MT1X MT2A MTBP MTCL1 MTFP1 MTFR2 MTHFD2 MTMR11 MUC13 MUC16 MVD MXD3 MXRA5 MYBL2 MYCN MYEOV MYH6 MYL6B MYLK2 MYO19 MYO7A MZT2A MZT2B NAA10 NABP2 NACC1 NAMPT NAPRT NCAPD2 NCAPD3 NCAPG NCAPG2 NCAPH NCLN NCS1 NDC80 NDRG1 NDUFB7 NDUFS6 NDUFS8 NECAB2 NECTIN2 NEFH NEIL3 NEK2 NETO1 NETO2 NEU4 NEURL1 NFKBIB NGEF NHERF1 NICOL1 NID2 NKAIN1 NKAIN4 NKG7 NKIRAS2 NKX1-2 NKX3-2 NME1 NME2 NMU NOC2L NOC4L NOP2 NPC1L1 NPM3 NPSR1 NPTX2 NPW NR2E1 NR2F6 NR5A1 NRARP NRM NRTN NSUN5 NT5DC4 NTNG2 NTSR1 NUDT1 NUDT8 NUF2 NUP210 NUSAP1 NXPH4 OAS1 OAS3 OASL OBP2A OGDHL OIP5 OLFML2B OPLAH OR2B6 OR2I1 OR51E1 ORC1 ORC6 OSGIN1 OSR2 OTOF OTX1 OVOL1 P2RY6 P3H4 PACC1 PACSIN1 PADI1 PADI3 PAEP PAFAH1B3 PAGE2 PAICS PAK4 PAQR4 PARPBP PAX9 PAXX PBK PCDH7 PCDHA1 PCDHB8 PCDHGA1 PCLAF PCNA PCNX3 PCOLCE PCP4 PCSK1 PDAP1 PDCD1 PDF PDIA4 PDLIM4 PDLIM7 PDRG1 PDX1 PDXP PDZD7 PEG10 PERM1 PFDN2 PFKFB4 PFKP PFN2 PGAM5 PGF PGP PHF19 PHGDH PHLDA2 PI3 PIF1 PIMREG PITX1 PITX2 PKIB PKM PKMYT1 PKN1 PKP2 PKP3 PLAC1 PLAU PLAUR PLCD3 PLEC PLEK2 PLEKHG6 PLEKHN1 PLIN2 PLIN3 PLK1 PLK4 PLOD1 PLOD2 PLOD3 PLPP4 PLVAP PLXNA1 PLXNA3 PLXNB3 PMAIP1 PNCK PNP PNPLA5 POC1A POLA2 POLD1 POLD2 POLE POLE2 POLQ POLR1G POLR2I POLR2J POLRMT POMC POP1 POP7 POPDC3 POSTN POTEF POU4F1 PPAN PPARD PPAT PPFIA4 PPIF PPM1G PPP1R14B PPP1R14D PPP1R18 PPP1R35 PPP1R3G PPP2R2C PPP4C PPT2 PRAC2 PRAME PRAP1 PRC1 PRDM12 PRICKLE3 PRIM1 PRKCSH PRMT1 PROB1 PRPF19 PRR11 PRR15 PRR19 PRR36 PRR7 PRRX2 PRSS3 PRTFDC1 PSAT1 PSCA PSMB10 PSMB3 PSMB5 PSMB8 PSMB9 PSMC3IP PSMC4 PSMD2 PSMD3 PSME2 PSMG3 PSPH PSRC1 PTGES PTGES2 PTHLH PTMS PTPRH PTPRN PTTG1 PUF60 PUS1 PUSL1 PXDN PYCR1 PYCR3 PYGL QPCT QPRT RAB15 RAB3B RAB3IL1 RAB5IF RAC3 RACGAP1 RAD51 RAD51AP1 RAD54B RAD54L RAMP1 RAN RANBP1 RANGAP1 RASD2 RASGEF1C RASL10B RAVER1 RBL1 RBM38 RBM42 RCC1 RCE1 RCN3 RCOR2 RDM1 RECQL4 REEP2 REEP4 REG4 RELB RELL2 RELT RETNLB REXO1 RFC2 RFC4 RFC5 RFLNA RFNG RGS20 RHBDF2 RHBG RHEBL1 RHOF RHOV RHPN2 RIBC2 RIMS2 RIN1 RIPK2 RIPPLY3 RMI2 RNASEH2A RNF103-CHMP3 RNF126 RNF157 RNF186 RNF26 RNFT2 ROMO1 RPL39L RPP25 RPS6KA4 RPUSD1 RRM2 RRP1 RRP9 RRS1 RTBDN RTKN RTL8A RUMY1 RUMY2 RUMY3 RUMY4 RUNDC3A RUSC1 RUVBL2 S100A2 S100A7 S100A8 S100A9 SAA1 SAA2 SAA2-SAA4 SAC3D1 SACK1A SACK1D SACK1F SAPCD2 SART1 SASS6 SAXO5 SBK3 SBNO2 SBSN SCAF1 SCAND1 SCG5 SCML2 SCRIB SCT SCYL1 SDS SDSL SECTM1 SEMA3A SEMA4B SEMA5B SEMA6B SEMA7A SERPINA5 SERPINB4 SERPINB5 SERPINE1 SERPINE2 SERPINH1 SF3A2 SF3B4 SFN SFRP2 SGO1 SGO2 SGTA SH2B2 SH2D2A SH2D5 SH3BP1 SH3GL1 SH3PXD2B SHCBP1 SHKBP1 SHMT2 SHOX2 SIGLEC10 SIGLEC12 SIM1 SIPA1 SIRT6 SIX2 SIX3 SIX5 SKA1 SKA3 SKP2 SLAMF9 SLC10A3 SLC12A8 SLC15A1 SLC16A1 SLC16A3 SLC25A21 SLC25A22 SLC25A39 SLC27A4 SLC29A4 SLC2A1 SLC2A4RG SLC2A5 SLC2A6 SLC33A2 SLC38A7 SLC39A4 SLC39A5 SLC3A2 SLC45A1 SLC4A11 SLC52A2 SLC5A12 SLC5A5 SLC6A17 SLC6A8 SLC7A5 SLCO4A1 SLX9 SMC1B SMCO2 SMIM24 SMIM45 SMKR1 SMO SMOX SNAI1 SNCG SNORC SNRPB SNRPC SNRPF SNTA1 SNX8 SOHLH1 SOWAHD SOX2 SOX21 SP6 SP8 SPAG4 SPAG5 SPATA2L SPATC1L SPC24 SPC25 SPDL1 SPHK1 SPINDOC SPMAP2L SPOCD1 SPOCK1 SPON2 SPP1 SPRED3 SPTB SPTBN2 SRM SRMS SRPX2 SRRM3 SRXN1 SSNA1 SSTR2 ST14 ST3GAL4 STC1 STC2 STEAP1 STEAP1B STIL STIP1 STMN1 STMN3 STRA6 STRIP2 STRN4 STX1A STYK1 SULF1 SULT2B1 SUN3 SUV39H1 SV2A SYCE1L SYNGR4 SYT1 SYT12 SYT13 SYT5 TACC3 TAF6 TAP1 TARS1 TAS1R3 TBC1D31 TBCB TCF19 TCF3 TCN1 TCOF1 TDP1 TDRD12 TEAD4 TEDC1 TEDC2 TELO2 TENM3 TERT TESMIN TEX11 TEX15 TEX19 TF TFAP2A TFF1 TFPI2 TFPT TFR2 TGFBI TGM5 TH THBS2 THOP1 THY1 TICAM1 TICRR TIGD3 TIGD5 TIMELESS TIMM10 TIMM13 TIMM17B TIMP1 TINAG TK1 TLCD3B TM6SF2 TMEFF1 TMEM106C TMEM121 TMEM132A TMEM145 TMEM158 TMEM161A TMEM171 TMEM184A TMEM270 TMEM40 TMEM61 TMEM74 TMPRSS11E TMSB10 TMUB1 TNC TNFAIP6 TNFRSF18 TNFRSF4 TNFRSF9 TNFSF11 TNNC2 TNNI3 TNNT1 TNS4 TOMM40 TONSL TOP2A TPBGL TPI1 TPRN TPX2 TRAIP TRIB3 TRIM10 TRIM15 TRIM28 TRIM47 TRIM72 TRIP13 TRMT61A TROAP TRPM2 TRPM8 TSKU TSPAN33 TSSC4 TTK TTLL12 TTYH3 TUBA1B TUBA1C TUBA4A TUBB TUBB2A TUBB2B TUBB3 TUBB4A TUBB4B TUBG1 TWF2 TWIST1 TYMP TYMS U2AF2 UBALD2 UBD UBE2C UBE2M UBE2S UBE2T UBL4A UCHL1 UCK2 UCN2 UGT8 UHRF1 ULBP2 UNG UPK1A UPK2 UPK3A UQCC3 USH1C USH1G USP18 VARS1 VAX2 VCAN VGF VIL1 VPS37D VRK1 VSTM2L VSTM5 VWDE WARS1 WASF1 WDHD1 WDR18 WDR62 WDR76 WFDC3 WT1 XIRP1 XRCC2 YBX2 YDJC YIF1A YIF1B YKT6 ZBTB12 ZC3H3 ZDHHC12 ZFP57 ZFPL1 ZIC2 ZIC5 ZMIZ2 ZNF280A ZNF296 ZNF358 ZNF367 ZNF385A ZNF408 ZNF488 ZNF598 ZNF628 ZNF695 ZNF703 ZNF768 ZNF787 ZNF93 ZNHIT2 ZNRD2 ZP3 ZWINT ZYG11A
Column: peerj-11-16166-s004.xlsx-Sheet1-gene_symbol
Caption: Up-genes: GO and KEGG  Click here for additional data file

Paper: PMC10542661
